Paper: PMC10158257
Source: Rummagene, which extracts columns of genes from supplementary tables. Genes are given as human symbols even where the study used another organism, and not in the table's order.

Column: 13567_2023_Article_1168.nxml--Genotype
Caption: provided by the French Ministry of Agriculture: date and identifying number (ID) of the **1**  Definition of the eleven genotypes identified in the study area, 2007–2019NameG1G2G3G4G5G6G7G8G9G10G11
Genes (7): BAG6, WHR1, PRB3, C6orf47, GPANK1, MSH5, CLIC1
